Paper: PMC11862126
Gene lists read by software from the paper's tables and supplementary files (Rummagene). Names were converted to human gene symbols, whatever the organism studied; row order is not kept.

Column: 41467_2024_54654_MOESM3_ESM.xlsx-Supp_Data_1-hgnc_symbol
Genes (1933): MRPS2 TNRC6A ARNT SIKE1 RIMOC1 BNIP2 PAPOLA SYNRG DNAJC10 NPTN EHMT2 DPCD RBM6 URM1 ZCCHC8 MEAK7 MEN1 BID TXN PDK1 ARL15 EIF4G1 RLIM EDRF1 C9orf72 COG7 UGP2 LIN7C INPP5A DOCK1 CHD1L RASSF2 SNAPIN TJP1 RPP40 PBLD CTH NELFA GTPBP6 ANLN JMJD4 HERC1 PC DLST MYEF2 INPPL1 SKP1 TMEM80 SAMD4A NAP1L4 SMARCA5 SLTM BRD4 VPS35L MMAB UBA7 IQGAP1 MID1 OTULIN NDE1 MICU2 SPAG7 CCDC6 TIMELESS C11orf58 PCNT TNFRSF13C LIME1 SEC14L1 TGFBRAP1 TANGO6 NMT2 MIX23 ITGB1BP1 TTF2 OSBPL2 RASA1 IPO13 UNC119B RALGAPA2 MDP1 NDUFS6 MAD2L2 NEXN NCAPH MAPK11 RPGR TMED8 PPP3CA MARK3 SIRT5 ATG10 COA4 PPCS PDS5B AAR2 INPP4A VIRMA PSMD8 RPA1 PTPN21 UBR2 FANCD2 GOLGA4 MRGBP MRPS34 RAP1GDS1 PDLIM7 TUBGCP3 ZNF691 ERCC4 CPSF2 LRRC58 UBE2E2 CPSF1 AKAP10 FASTKD5 PARD3 KAT8 ADD3 ANAPC1 HIKESHI RNASEL PRKAB1 PHETA2 MX1 NCDN SGF29 NRF1 GATD3 ACADM ZNF318 FKBP7 SNUPN SMARCC1 ARHGAP35 ADK TRIM11 ERO1B LTN1 THOC1 COX5A AP3D1 ZNF823 COG8 RTF2 PUS7L RAB3GAP1 RCOR3 LRFN2 CEP68 SF3A1 ADO CRY1 SERPINH1 SERPINB8 DDX17 SDE2 AKAP11 C18orf32 ZNF618 PDP1 THAP12 GOLM1 RPL13 BIN1 ATR TNFAIP2 PINX1 TOR1AIP2 ALS2 TTC38 TRAPPC9 DDX49 CANX CTDP1 COG1 RNF20 EXOC4 DCUN1D4 KHK AHCTF1 PTK7 INPP5F HLA-A PCM1 KDM5C PLAA MRPL20 BLM USP13 POU2F1 RRAGB TBCEL ZNF609 RTN4 RC3H1 MON1B BRMS1L KIF14 PKP4 PRUNE1 RPS6KA3 ZW10 AARS1 MAP2K6 DUS1L MAPKAPK5 USP24 ATG4C C1orf21 RRP9 NDUFV3 NAA25 NSRP1 KLHL25 UNC119 RIPOR1 MAP2K2 ATG2B MAP4K2 FKBP15 PAOX DGKQ CLCN7 ARIH2 EEF1B2 LMNB2 SLC9A1 AIF1L G6PD PLA2G15 DDX27 CTPS2 RANBP3 NOL7 DPP7 PPP3CC PLEK EVI5 NAA20 PPID KIFC1 AKT1S1 PPP1R21 ANKRD11 CHIA PASK LYPLA1 GCC2 UFL1 RNF7 DNAAF5 LCMT2 ZWILCH CCDC97 ARHGAP4 TXLNG LNPEP HSPA14 HNRNPA2B1 LIN37 LASP1 VTI1B CSK BAIAP2L1 UTP14A DNTTIP2 PML DMTF1 PCYOX1L NELFCD DIP2A TBC1D5 ARMC9 STK11 PAICS NFX1 HYLS1 HDGFL2 BTBD2 BAG6 SRP9 RREB1 ZGPAT TGFB1I1 DENND4B TSG101 NAPB ATE1 BORCS6 SELENOH ZC3H18 SAFB2 EXOC1 TSEN54 GNE CLPB DCTN3 RERE NGRN PPP1R13L ERBB2 ERBIN KNOP1 SUCLG2 ACBD6 TBC1D4 HECTD1 SMG6 KXD1 CRTC2 WASHC2C DYNC1H1 RRP12 VPS8 MAFF ETF1 N4BP2 FBXO2 SCFD1 STAM FHIP2A LSM4 RPS28 WASHC5 GRSF1 CCDC28A BCCIP NCOA1 FLCN MOB4 ZNF644 WDFY3 CARMIL2 SDHA DNLZ PICK1 ACOT9 SCG2 DOC2A JMJD1C PRMT7 ZC3H7A THADA TTC17 THRAP3 USP3 STIM2 CRIM1 TIMM44 CLEC16A NRDC IFT54 CYTH2 KLHL36 NDOR1 MAML1 MAP4K3 CDK1 RAD21 NAA30 INTS2 CCDC9 NT5DC3 MED18 FAM117A CPSF3 COG2 NCAPG KLC2 TSPYL4 FSD1 GCDH AKT3 STC2 TCEA1 UBQLN4 RAB3GAP2 BMPR1A MAGED1 TACO1 MCRIP1 SRPRA AKAP1 MMP10 MAP7 SMCHD1 TTC1 FAM120B KBTBD2 WDR33 KIFAP3 GRWD1 HUWE1 RPL15 ARHGAP17 IRAG2 CDK5 MAX DUSP14 FLOT2 LGALS1 LIMK1 UBAP1 RMI2 SMU1 NOAZFP BZW1 COG5 CLTA RHOF HEXD WDR37 BLMH TTI1 HSBP1 CREBBP SIRAL2 TBC1D22B ACSS1 MAP3K20 VAMP3 SMC2 CNOT1 ERICH5 DMAC2L TCF20 LYN NFIX SGSM3 TCEAL1 MYO1B HTT VPS37A MAP2K5 FBXW9 NAA10 IPO7 THUMPD3 MIA2 MAPK9 PDE4A KPNA1 EPB41 GPATCH8 HNRNPH2 SPAG5 SLC7A6OS SGTA CDCA7 MAPK1 CLASP1 SPRED1 MSH2 FOCAD CNOT7 NFAT5 TMEM132A LSR KTN1 RUFY1 GPD1L ALDH6A1 EHD1 ACADS FES FKBP9 ILK DNAJC13 OSBP FSTL1 SSBP1 PLD3 FMNL2 RNF181 MRPS17 ZC3H8 UBA2 FYN GPC1 TRIP12 VPS45 CARM1 MON2 BLTP3A STK39 LYPLA2 RNF168 SENP6 AP1S1 MAP1S PIP5K1C PAFAH2 EDC4 TMEM115 USP4 NECAP1 CAST BANP TFE3 RAB2A RAB11A RFC1 NUP155 BCAM PSMD14 PPP4R1 TMPO XIAP CCDC50 CPOX HAUS1 HYCC1 HNRNPF HDHD5 RALGAPA1 IDS CNOT6L PFKFB3 CFAP46 MECP2 DCUN1D1 FMNL1 SERPINC1 ANXA6 FOXJ2 SUMF2 DLGAP5 AK6 DICER1 LRPPRC POLR3A TMEM79 RTCA STX5 TNRC18 PPP1R35 ANAPC5 PPP2R5A EIF4G3 EIF3A CCM2 MICAL3 ADAP1 STARD10 STAT5A OSBPL6 CEP41 CTNNBL1 VTA1 COPA RNF113A ALDH7A1 LRRC42 TSPAN3 ARHGEF7 GAPDH NQO2 MAPRE1 STRN ZNF146 NUP188 FOXA1 XRCC6 SECISBP2L DHFR TEPSIN RSRC2 RBM19 PRPF40A CPQ YWHAQ PGPEP1 FBXO38 CHMP7 CCDC22 TAF1 LNPK GORAB PIK3CG COPG1 QPRT MAP2K7 BSG GIGYF2 PPP2R5D MORF4L1 TESMIN N4BP1 ZNFX1 DNAJB4 DCAF12 SCOC SLU7 MAN2B1 DENND1B SEC24A XRCC4 DTD1 AMMECR1L MTA2 TANK ERICH1 RIDA BCAP31 RPP30 POP7 DIAPH2 SUMO3 PIK3CA SEC31A CALR CUX1 KATNA1 OFD1 FBH1 WASHC3 SNX6 ARID1A MTA1 MYO1F HPS4 UBE2M NHLRC3 EXOC2 ZNF281 LDLR ARID4B ZMAT2 SARM1 SHCBP1 ALMS1 OTUD1 GSK3B SMARCAD1 COG3 RB1CC1 ZZEF1 GC ESF1 HDHD2 WTAP ATP5IF1 LCK RBL2 NUB1 CDK5RAP3 ARHGAP30 CDK17 PRIM2 FBXO7 TBC1D15 SCRIB CXorf38 ZNF627 HELZ AVEN ARHGAP5 GYG1 CNOT10 DRG2 CSDE1 MINK1 HSP90B1 GIGYF1 SIPA1 POLR3D LRRC59 PRMT1 LIMA1 RPRD1B PDE5A DARS1 TAF4 COPS7A NSFL1C FASTKD2 FAM168A SCYL3 E2F5 FXYD5 LYRM2 XPO4 FHOD1 AGFG1 NEK1 FHIP2B IPO8 IRF3 ATG101 WDR13 GCFC2 PWP1 STYX TPM4 SCYL1 EPN1 VPS39 FBXL4 PRPF39 POLR1D PANK2 SENP8 NIT1 SCAF4 SNX18 BCL6 CSPP1 REEP4 PTBP2 PPP2R3C TPP2 DUSP9 EPS8 ARHGAP45 TRIM28 UQCRC1 EIF5 DNAJC7 PTPN12 SGTB CHAC2 MYO9B UBE2L3 DLG1 MLX DCP1A GLB1 QKI TTK STXBP3 COQ8B CKB HMGXB3 ZDHHC5 DDX3X TBC1D9B SYMPK CBX5 ARHGEF11 KANSL3 PSME4 KIF20B BLK NEDD4L RRAS ARFGAP1 NOS1 DNAJC17 COPB2 NOPCHAP1 CAPN7 IARS1 PRKG1 PPP1R37 XPOT TRAPPC5 PDLIM2 RSBN1 DIS3L2 ZNHIT1 PYCARD COPS2 POLB PPP1R10 POLA1 CEP131 PSPC1 ARL8A EGLN1 GTF2E1 THOC5 CROCC FCHSD2 XRN1 LRRC1 MICAL1 ALKBH2 MED17 RLIG1 WASHC2A ARFGAP2 PAN2 MAP2K4 ATXN3 RGL2 SOD1 OSBPL1A CD74 ADAT1 TPRG1L NCK1 POC5 SH3BP1 PSMD3 OGT DMXL1 VPS53 PLEKHO2 NEFH CIP2A FBXO9 LRRC40 KDM3A ALKBH1 TAF2 ABR PPP1R3F RMDN1 CCT3 BRMS1 GCHFR NT5DC2 NLRP2 PHF3 SUPT7L IPO11 MNS1 MCM10 DENND10 ACSF2 STAT6 KIF2C SLC5A3 EIF2B5 CYRIB TTC5 DBF4 FBXO28 WDR26 SOS2 PSMA7 MDM4 ETNK1 UBR1 TRAPPC12 MARS2 POTEI OTUD6B CDKAL1 GLS EIF4A1 NLRC3 TOP2B BASP1 RNF220 NCS1 FTL NCAPD2 ZNF124 FLNA RAI1 EIF4G2 SMARCD1 CES2 RTKN MMAA TSR2 DPF2 EVI5L ARID3A CASTOR1 TPK1 RCOR1 PDLIM5 KIFBP ASB8 EIF2S1 THOC2 ANK2 RALGAPB SPC24 RAB40C VPS50 CCDC174 ANAPC7 EDARADD SMG9 L1CAM MOCS2 DNAJB14 PGM2 PCCB PSMA6 EFCAB7 MAD1L1 DOHH WDFY4 ITPA PHF20L1 MAP4K5 AHSA1 CELF1 GTF2E2 ANKRD40 NCKIPSD METTL13 MVB12B RARS2 RAD23B BCL7A ELAC1 EHBP1L1 NIBAN1 GPALPP1 ATG2A CTC1 IQGAP2 UBQLN1 ATXN7L3B CAPN15 GART WAPL LARS1 RIF1 RALGPS2 PPP2R1A FAHD1 MTHFD1L TNPO3 NCOA7 UBR3 PSMG4 LDLRAP1 ARPP19 STIM1 AURKA BRF1 SAP30BP NECTIN1 NBEAL2 RB1 TGIF1 MAP2K1 NUBP2 TFB2M RMND5A ABLIM1 CDCA3 TPRKB GINS3 NCOA3 RBX1 BNIP1 RNF169 TRIM33 RNF123 RNPEPL1 FBXO22 RAB8A FAM50A AFDN GNS HACE1 STK38 OCIAD1 APBB2 STAMBP ERCC6 TMEM109 LILRB4 CCDC93 OPA1 ZNHIT3 SKIC2 MSANTD4 CAND2 BUD13 FNTA CCDC92 KCTD3 STK38L LEMD3 LATS1 ARHGAP11A POLA2 CSTF2 OR4P4 GEMIN5 PCID2 CDK8 RICTOR PDS5A PFKFB4 PTBP3 SEMA4C GBE1 NDUFA8 EPG5 XRCC5 CASP4 QRICH1 COMMD3 FZD1 GMPR2 COG6 STK3 UBLCP1 DVL2 ATXN1L MAP1A AIMP1 GNG2 SRRM2 PRPF6 TXNDC16 TFB1M SND1 SAMD4B METTL16 TPM1 NOSIP PRKCZ RPTOR KNTC1 NFYA EXOC8 SWAP70 ITPK1 COG4 HEATR5A TRAF6 BCR CDC45 NINL RNASEH2C RUFY2 ZC2HC1A PAXX SUDS3 NISCH HSP90AB1 FUBP1 STK11IP UBAP2L DPH5 DENND1A NELFB LONP1 PNPLA2 COMMD5 XPO7 LAMTOR2 ENO2 NUP214 CALCOCO1 NUF2 LETM1 RAB34 PPP6R1 UROD RAB43 SHMT1 HEXIM2 HEATR6 FERMT1 WNK1 GGA2 FAM135A USP48 HNRNPM CGGBP1 PNPLA6 ZPR1 STXBP2 NDC80 YAE1 MACF1 NDRG3 SART3 MTOR SBNO1 LRATD2 TDRP DUSP12 XPO5 LSM6 ALDH5A1 ANKRD17 GSPT2 UBE3B CRACD PTPN11 KLF13 VAT1L GLRX3 PPP1R8 NIT2 AP1AR DAGLB EPHA5 TOM1L2 BCAS2 ZMIZ1 GIT1 SRP54 LZTR1 PDXDC1 MED23 SASS6 ANKRD50 SUPV3L1 FAM161A CDC37L1 COMMD2 LENG1 ZNF316 ARRDC1 RPRD2 DYRK1A PAK4 PSME3IP1 NUP93 FLNC STAT1 PDIA3 SHANK1 RFX1 CRYZ COPS6 OSBPL10 PRKAA1 RNF34 POFUT1 RASA2 CLSTN1 DENR API5 CD2BP2 VPS11 PDP2 FBXW2 LIMCH1 CUL2 NHLRC2 USP25 ACSF3 C14orf119 KBTBD11 YKT6 HOOK3 MLXIP FDXR NHERF2 SFR1 NAA35 FANCI GTF2B L3MBTL2 PMF1 PDRG1 PDE6D ARRB2 DYM MTRF1L STRIP1 RASSF1 RRN3 STXBP5 MED29 HMG20B BIRC6 CTSV COA7 SCARF1 HSPD1 KLHL9 CNOT9 STK26 ASMTL ATP6V1C1 CYCS FDX1 DKC1 PUS10 TARDBP FECH HSCB TBC1D17 NAA38 H3-7 PICALM MMUT USP38 MTRES1 RNF213 MYO1A BRAF NUMA1 TECPR2 TMEM263 NOVA2 TFAP4 IDH3A BCKDHA WDFY2 CC2D1A NTAN1 PRKDC HM13 SFSWAP SECISBP2 ATXN10 PHYKPL ARHGEF12 PSIP1 CENPF TAF11 ZNF93 ZNF8 TFCP2 TTC39B TTYH3 SH3GLB2 BCAR1 C1orf35 TRAF2 SHTN1 ELMO2 COQ7 PLIN2 UBL4A VPS35 HERC4 SPIN4 HS1BP3 FHIP1B CTDSPL2 OGFRL1 HPCAL1 DCAF11 BRAP DTWD1 SEPHS1 MAGED2 ARFGEF1 MMS22L BAP1 VPS13A ABI2 NCSTN TRDMT1 HACD3 PPP1R3E PHKG2 RAB33B LIMD2 ARL14EP METAP2 BTAF1 BTK RFC4 SMC4 NUCLEOLIN PSMD11 PHACTR4 HIP1R LRRC41 MBP KIF3B NAMPT TRMT5 PFDN1 RRAGC ARHGAP26 POFUT2 LINS1 RABEP2 TREX1 CDCA2 CASP9 SPPL2A NFATC3 CD19 WDR87 MRPS24 CEP350 CASP2 PPP1R7 WDTC1 NAE1 TBC1D14 DENND4A ATG4A ICAM2 CEP85 TNIP2 CCNYL1 TNPO2 MTMR14 DIAPH1 AFMID NAP1L5 TAF5L NF2 DIDO1 NUP205 MAP3K4 ACAD10 STXBP1 CADM4 HPF1 HEATR5B FLAD1 EDC3 SRRD IST1 CACUL1 UBE2R2 SERPINE2 CPT2 USP28 CHLSN PTEN C1orf50 CCDC86 CCT5 ZFYVE9 FIBP ARCN1 RANBP6 TNPO1 NFKB1 HJURP UBAC1 PACS1 PFN1 CHCHD1 AP4B1 ALDH1B1 SEH1L SVBP EIF2D PDHA1 ZNF69 CAPG DHRS4 MYL2 PER1 DDX46 TPPP MSRB2 PDPK1 SMG7 RABGEF1 PTTG1 RBM34 TRIO NMT1 AP3B1 ITCH MED11 SETD2 TBC1D10B GNPDA1 SHQ1 IMPDH1 HEATR3 ARHGEF17 ATG16L2 FAM114A2 XTBD1 POLR1E ELMO1 PSPH MAPKAPK3 MRPS23 L2HGDH RANGAP1 FLOT1 SAP30L USP19 SUPT6H TOP2A BZW2 UBE4A ZNF507 WWC1 CAB39L EMD RCC2 ZC3H13 ADPRM TMF1 VPS26A HMMR BCAS3 PDPR CIRSR SNX8 HSPA12A RPAP3 NEMF MAP4K1 PYCR1 UBE3D LRBA KPNA2 TYSND1 MAGI3 TGM2 SLK TIAM1 AP2A2 TARBP2 MPP7 SOS1 BCL7B FRYL HADHA EXOC7 M6PR RTN4RL2 MMADHC RAPGEF6 PRMT9 IGSF8 VPS52 MICU1 BPTF NARS2 HYCC2 DNAAF10 BRIP1 RNF31 TEX264 CNTRL ABAT NUP133 MLLT3 PITRM1 VPS4B ARHGEF1 TUBGCP4 RSF1 GNL1 EXOC6B ATG4B C5orf22 ELP4 SLC7A11 CLPP CHCHD5 DALRD3 SHPK NEDD4 MRPL37 APMAP EIF2B2 CRYL1 BRCA2 LIN9 CKAP5 CCDC88A RPS6KB1 RAB9A LRRC14 GSTCD SUFU UBE4B STARD5 COX6B1 DNAJC3 EEF1E1 MRPL34 DOCK11 CDC5L SMARCB1 PHC1 PRRT3 MTAP GBF1 ARAP1 PDHX AHNAK DPY30 BRME1 DNAJC2 PSMG1 AKAP13 SEC23IP DEF6 COX17 RUFY3 HMGN4 CLASP2 DDB2 MAD2L1 REPS1 ZHX3 RAB28 RBM17 CC2D1B CIAO2B OGDH SHARPIN MAPKAPK2 ARF3 VPS33B NSMAF VAV2 USP15 NCBP3 TFAM SMAD4 NGLY1 TOMM34 TMEM165 PPFIBP2 ARF1 DDX39A PPP2R5C WDR11 PSMC5 LRRC45 CLK3 RIOX2 DDX50 AGFG2 PLEKHG3 POGLUT2 MRPS35 HAUS8 FKBP5 RAD51AP1 METTL18 MRPL2 PSMD12 FOXP1 SIX5 MIEN1 CIAPIN1 SAFB ZNF148 AP1G1 HPDL ATRX R3HCC1L HSP90AA1 SNX24 XPO1 USO1 ADAM17 MTA3 RNF130 HK1 AP3M1 EPDR1 NUDT1 TCAF1 TDRD7 GMEB1 TXNRD1 DPP3 ACACA DDIT3 CKAP4 ARFIP1 ACTR6 TTC27 PHF14 U2SURP KANK1 POLR3C MORF4L2 ZNF414 VPS51 MALT1 FUCA1 COIL POLR3E RBCK1 MRPL44 MND1 RALBP1 NYNRIN SEC24C ACSS2 USP34 PXN GOT2 SRC CNOT2 SEPHS2 MED9 ABL2 IFIT5 CTSD PARN CARS1 KIN MFSD1 ABL1 TTPA PDCD4 AMOT MTDH LAMTOR5 SNTA1 C3orf38 SNX17 CCDC88C MTMR3 RBM14 GAPVD1 ULK3 GPATCH4 KMT2D BAMBI CSNK1A1 SRP72 DECR2 GPKOW ILKAP RAPGEF2 CSE1L MED1 CTIF PABIR2 MKLN1 NMRAL1 STAT3 SRRT POM121 EFL1 NUP98 OSBPL9 PRORP TCF25 RABGAP1L ABITRAM TANC1 PAF1 SDHAF3 RIPK3 SLX9 LARS2 CELSR1 CALD1 PATL1 OSCP1 ERCC6L ALDH2 SP2 IRS1 CORO1B EIF2B4 HSPBAP1 TAF9B WASHC4 NSL1 SCAMP1 SNX2 EOGT ASB6 URGCP UNC45A USF1 BLTP3B UBE2K GLA EEF1AKMT2 GAK PIAS2 NUDT2 DAB2IP TRAF3 SNX1 RELCH TUBB4A ZBED1 WASHC1 BIRC2 MEA1 USP39 HAAO AZI2 SGK3 WIPF2 EHMT1 RFX3 HNRNPH3 GPS1 MAP3K1 LARP4 GOLGB1 DGKZ RAB39B PIP4K2C TBCA DNAJB11 ADCY9 RNMT RBIS COPS4 PTGES2 SESTD1 UPF2 KIAA0513 ARMCX3 PURA IMMT BSDC1 OPTN BCL9 JUNB MSI2 POP5 RBFOX1 CREM CST3 LRRC47 KMT2C TRIP6 MYO5A PDXK MMS19 VARS2 OVCA2 OTUD4 EXO1 NUDT16 PREPL BUB1B HNRNPA0 FOXJ3 CHMP4B PTMA STRN3 ANKRD28 GLMN PAPSS2 HYPK ARHGAP27 DSG2 MEF2A MKI67 SNX15 SRGAP2 LRR1 USP1 GOLGA5 NEBL DHX34 VPS33A OGA EPB41L2 DIS3L ZNF592 PEG10 KANK2 CAMKMT NFRKB UEVLD TRAPPC10 HTATSF1 CDKN2C C15orf40 CAMKK2 SETD7 POLR3B VCPIP1 APBB1 TAF15 CNOT8 BRD8 GSE1 CDK9 TSLIG2 FRG1 USP47 SPTBN2 ACOT7 TNFRSF10B ETV1 KPNA6 USP14 LIMD1 TANC2 BTF3 CCDC134 SURF6 NBDY PPIL3 POLR3F POGLUT1 SNRNP200 VPS16 UTRN MRPS27 TXN2 RNF114 NID2 RACGAP1 FPGT EEFSEC FOXO3 SEPTIN5 TOMM70 PARG FBXO4 ROCK1 RARS1 UBE3C VPS28 CNOT11 HAT1 AKIRIN1 DZIP1 NUP85 ENTPD5 MRTO4 WDR45 PCK2 NOP58 NUCB1 ASAP2 IGFBP2 DIS3 SESN1 RPAP1 ECPAS INF2 GORASP2 UNC13D GTF2F1 ICA1L DDX19B ORC6 PUS3 GADL1 GOLPH3L SLC39A10 ARID1B GSPT1 INTS7 ARMC6 COQ8A MARF1 CWC15 EIF3M DENND2B NUDCD3 KCTD9 SKIC3 HAPSTR1 SCAF1 FNIP1 RAI14 RIC8A CCNT1 HP1BP3 SRGAP3 KIF23 CEP44 MPST YES1 EIF2B3 CIAO1 XPO6 EPRS1 SMAP2 PRMT8 REL RFXAP VPS18 LDB1 NCBP2 MED16 NAGK MIDEAS AAGAB YTHDC1 TDP1 ZNF598 PLS1 ILF3 HDDC2 PIKFYVE SPEN KCMF1 AGO2 FGD4 CASP8 SACS TK1 RFXANK MINDY1 TAB2 EHD3 ILF2 ITIH2 NDUFAF4 KLHL42 POLD1 IFI16 XRCC1 SMG1 COMMD9 USP9X DYNC2LI1 RRAGD HLCS RPS20 CMIP IRF4 PIP4K2A NSUN2 NCOA2 NRBP2 ARFGEF2 ATG7 MYH11 ENAH CDKN1C RPS6KA1 UCHL1 SPHK2 LIPA CAMSAP1 APPL1 AAMDC MLF2 PRMT3 POLG2 ZMYND8 SRP68 DCUN1D5 IKZF2 FUOM OSBPL11 NUP35

Column: 41467_2024_54654_MOESM4_ESM.xlsx-Supp_Data_2-Gene_Symbol
Genes (631): VTI1B ACSS2 UBE3B USP48 POLR1E XPA SCAF4 PARD3 CDC45 GLRX3 ATG7 TECPR2 MAP3K4 DNAJB14 SAP30BP RIMOC1 SMARCD1 SYMPK RIPOR1 ITCH XPOT DCUN1D5 MSANTD4 CCDC91 LYN PFKFB4 STARD10 UBR3 SECISBP2L OSBPL2 OFD1 ZC2HC1A ACADM OTULIN PPP2R5D SNX4 SKIC3 IPO7 USP25 GORAB XPO7 VPS8 BCR CCNT1 MTOR IARS1 PAK2 TRAPPC5 ARHGEF1 VPS11 XPO4 NOP58 CPSF3 RPS20 RASA1 BCAR1 IMMT SUGP2 CAMSAP1 CCDC92 UNC45A SNX1 BRAF VPS50 MFAP1 OGT DYNC1H1 KLHL25 ATXN3 CLPP LGALS1 LCK TBC1D9B NUDT16 DENND2B FNIP1 NUF2 SNTA1 MAN2B1 PIP5K1C IPO13 LINS1 IGFBP2 WASHC5 IPO8 GCC2 HMMR DENND1B EEF1E1 SENP8 HEXIM2 HERC4 SRP68 SDCCAG8 SMARCB1 DNAAF5 NFRKB PIP4K2C RRP9 SOS2 YES1 SENP1 RNF20 MDP1 JMJD1C CAB39L DAB2IP DDB2 SFR1 ZNF316 CASP9 BUD13 PAGR1 CIP2A PLIN2 CRACD ZW10 NMRAL1 CARM1 XRCC6 RASSF2 HELZ SRPRA TNRC18 NBEAL2 MAML1 SESTD1 VRK3 OSBPL9 CSNK1A1 UBE4A PPP1R7 NUP98 RNF213 DEF6 TMEM263 MSI2 UBE3C MON2 GAPVD1 FLNA NCKIPSD LRFN2 CASP1 HNRNPA0 MOCS2 CALD1 DNAJC1 LNPEP CSTF2 NUP85 ATG4B RPRD2 TEC KCTD9 CDK1 EDARADD NFKB1 COG5 TMEM132A MARF1 EHBP1L1 HERC1 DTD1 TMEM79 MAD2L1 ADCY9 OGFRL1 METTL13 HACE1 VPS37A ARHGEF12 SELENOH TNRC6A TIAM1 CLASP2 CDCA7 C1orf35 CASTOR1 MAGED1 PCM1 PANK2 NCAPD2 TPP2 PSMD11 BZW1 PREPL DSG2 ADAM17 CAND2 SEC24A COA4 ARID1A TANGO6 TTC27 TENM4 FHOD1 SPEN NCDN RALGAPB ARMC9 GNG2 USP34 USP47 CALR ANKRD40 ARID3A DOHH NCOA2 MPST STARD5 RRN3 BTK STAT6 RUFY1 REEP4 PTTG1 SMARCC1 ARFGEF1 SGSM3 BZW2 DOC2A RAB28 STX5 IRF4 MAP2K1 UFL1 UBE2L3 ZNHIT1 ZFPM1 LIMA1 NELFA TBC1D5 BTAF1 PSPH DPH5 UNC119B LRRC58 USP28 PPP1R13L SAMD4A CTNNBL1 GATD3 TRAPPC12 ULK3 UBE4B HAT1 CTIF AURKA CEND1 SCAI MAP2K5 EIF4G3 TNFAIP2 NUDT2 LAMTOR2 RLIG1 FUOM SETD2 ARHGEF7 POFUT2 LYSMD3 DENND4A CREM WNK1 UNC119 TSR2 LTN1 SAFB2 EHMT2 KANK2 SPIN4 GART MTA3 HMGN4 CUX1 RAB3GAP1 TEX30 MSRB2 IRAG2 NCBP2 RRAGB C3orf38 THOC5 GSK3B SH3BP5L MCRIP1 XTBD1 C1orf21 USP38 PPOX URGCP RBL2 POP5 TMEM115 IQGAP2 SDHAF3 PRMT3 CTC1 STAT3 AP2A2 ITPA ELMO1 NFIX VPS18 PI4KB ADK INTS7 ARMC6 FOXP1 PHACTR4 SPHK2 USO1 CDK8 FDXR ACSF2 DMAC2L PCID2 HSPA14 C19orf53 EXOC2 CD19 PEG10 USP9X NFX1 RWDD3 COX5A MVB12B FGD4 PAG1 EPN1 GNL1 FHIP2A RIPK3 BNIP1 FASTKD5 NCAPH TBC1D22B BCL7A LIMCH1 QRICH1 ABL2 CROCC HEATR3 CDCA3 RANGAP1 COG4 HUWE1 PPP1R10 U2SURP TNFRSF13C HSP90AA1 APBB1 VAT1L SHKBP1 ABL1 BRCA2 TGFBRAP1 PGPEP1 OSBPL3 PASK IRS1 SRRM2 TEX264 EPG5 RRP12 PALLD CSE1L COA7 CST3 MRPL2 HDGFL2 RBIS BUB1B RSBN1 MMS22L INPPL1 RALGAPA1 WDR26 ARFIP1 UGGT1 MAPK11 ALDH7A1 CCDC86 RNF123 PLAA SMG6 RAB9A TNKS SRC KDM5C GPATCH8 LRRC59 POLR3A FYN RAB33B HNRNPF RREB1 WASHC4 CYCS CPOX GCHFR POLR1D MRPL20 TACO1 EVI5L RFX3 MTRF1L ADAR HELQ ACSS1 LATS1 CUL2 TTPA GGA2 REPS1 NRF1 RNF113A COMMD9 FOCAD SMCHD1 FCHSD2 TTC17 RCOR3 DDX39B RAB43 MAD2L2 DDX27 NMT2 PPP6R1 RPTOR EIF2B5 C14orf119 MTMR14 COG2 NAGK MYO1A ZMAT2 KATNA1 GTF2E1 CPSF2 GAA TNPO2 MRPL37 FTL EDC4 SRRD FUBP1 TBC1D10B PPP2R5C EVI5 ATAD5 VPS39 NAPB B4GAT1 MYO5A NOPCHAP1 PDXDC1 BPTF RBCK1 CEP85 SMC2 DNAJC13 ITGB1BP1 CACUL1 RLIM CLTA MTRES1 BLK VPS16 CTH AAMDC USP1 GBF1 ATG2A SNX24 RIC8A MORF4L2 SMC4 RANBP6 COG6 PHYKPL SMARCC2 HYLS1 SLC9A1 WWC1 PRPF40A ARHGAP35 USP24 METAP2 RPS6KA1 TFAM STAT1 XPO1 RUFY3 SENP6 MAP2K2 COG3 ALKBH2 LIMK1 DOCK1 RPAP3 AP4B1 COIL RRAGD DCP1A NUDCD3 HSCB PUS3 STAT5A LILRB4 ARHGEF11 PYCARD FSD1 KIN FAM135A AMOT CCDC9 SCYL1 AAGAB ABLIM1 WASHC2C CRYZ WAPL MPP7 TBC1D15 TTC39B DARS1 THAP12 POLD1 AGO2 MINK1 MAP3K20 RASA2 PC NCOA7 MRPS27 HPCAL1 LRR1 ASB8 MYO1B GPATCH4 XPO5 RARS1 AHNAK PABIR2 CCNYL1 MKLN1 ZNF414 WDR13 RNMT CSK ARFGEF2 ATG2B ZNF507 NT5DC3 MAP2K6 NUP205 RALGAPA2 ILF3 RFC4 CDK5 HSP90B1 CRY1 MAP2K4 TRDMT1 USP3 FKBP5 UNC13D ATP6V1C1 SPRED1 DYM DICER1 MAD1L1 RAB3GAP2 PDHA1 CCDC88A RNF7 VPS13B COPS6 CAMKK2 SERPINE2 HSPA12A NAA20 DENND1A HSF1 DNAJC10 MARK2 DDX3X MAP2K7 AK6 TOR1AIP2 RBM19 GTF2E2 CRYM COG8 MRTO4 GCFC2 PUS7L WDFY3 FANCD2 ERICH5 IKZF2 FAHD1 LAMTOR5 ATG4A CDKN2C C9orf72 PAOX ZNF124 RPS6KB1 LARS1 GIGYF2 ZHX3 EIF3M ATP5IF1 TANC1 FLOT1 MAPKAPK2 COQ8A SMARCA5 LRSAM1 PHF20L1 EIF2B3 CC2D1B EHMT1 COG1 MMS19 GTPBP6 RIPK2 STAG1
